Paper: PMC5384298
Gene lists read by software from the paper's tables and supplementary files (Rummagene). Names were converted to human gene symbols, whatever the organism studied; row order is not kept.

Column: mmc1.xlsx-Sheet1-Annotated_Genes
Caption: Supplementary material
Genes (170): CYP2E1 IFITM10 BAHCC1 SMOC2 FGF8 WNT5B WNT3 STX16 CYP26B1 SIX6 CDX1 NRP2 SS18L1 MTA1 PARP10 VIPR2 GRHL2 LRRK1 FOXF2 RECK TMPRSS9 ESAM BCL11A PAX9 MKX SPRED3 CCDC102A PPP1R13L SPEG EBF1 FXYD6-FXYD2 SSBP4 SIM2 DNM1 MKNK2 HOXD4 TVP23A TFAP2A SPMIP6 APBB2 NKX2-5 CDH4 HOXC12 SALL1 NRXN2 ISL2 OSBP2 TMEM200B ZMIZ1 OPLAH HIC1 ESR1 SEPTIN9 PLEKHA4 ADAT3 NBEA LMX1B PITX1 OTX1 FOXD2 MYORG C1orf198 ANO8 ALX4 CHLSN SCARF2 PDLIM1 TSPAN4 PRKCD WNK4 FAM53B RFX1 HOXD3 LIMS1 TBX2 ZDHHC1 CFD SIX2 MFNG TMEM52 SH3PXD2A PCOLCE ZNF503 DMRT3 PLXNB2 MEST COL6A1 ARHGAP22 REC8 NKX2-2 HOXA2 COL5A3 TSTD1 SMAD6 TRIM36 SH3GL1 CATSPERZ TSPAN15 SIGIRR EVX1 ST3GAL3 PAPLN HOXA11 MN1 STARD3 PRDM16 FOXL1 FIGNL2 GLIS1 DHRS3 C11orf68 ARHGAP45 MAP3K6 SAMD11 PAX8 NR4A2 HOXC4 SLC25A29 NFATC1 CMTM2 KRT7 MIB2 GRID1 OSR1 C14orf180 NPR3 OBSCN PLCD3 C14orf132 NFIX PFKP ATOH8 FMNL1 EHBP1L1 LHX6 FBRSL1 SOBP TMEM121 ZNF469 GATA3 CRIP2 BCR GPRC5B PPFIA4 BIN1 HLX TWIST2 SLC6A19 LTBP3 B3GALT4 ALX1 PTPRN2 HOXC5 HOXA10 HSD17B14 ONECUT1 PMF1-BGLAP TRIL DLX2 PALLD RUNX3 DNMT3A IRX3 GPR25 HOXC6 NAV2 PRRT4 SHROOM1 GRIK2 RDH12

Column: mmc2.docx-1-Gene
Caption: vs. other cell types. The full list of significant DMRs was provided in the **Supplementary Table 2**  Supplementary Table 2Full list of significant osteoblastic hyper-/hypo-methylated DMRs
Genes (9): COL1A1 BGLAP MEF2C WNT6 GDF2 BMP7 BMP4 BMP2 BMP6
